Paper: PMC10940096
Source: Rummagene, which extracts columns of genes from supplementary tables. Genes are given as human symbols even where the study used another organism, and not in the table's order.

Column: jci-134-171222-s087.xlsx-AME_enrichments-Name; jci-134-171222-s089.xlsx-Cluster6-name; jci-134-171222-s089.xlsx-Cluster2-name; jci-134-171222-s089.xlsx-Cluster8-name
Genes (406): ALX3, ASCL1, ATF4, ATF7, BACH2, BARHL2, BARX1, BATF3, BCL6B, BHLHE22, BHLHE23, BHLHE40, BHLHE41, BSX, CDX1, CDX2, CEBPA, CEBPB, CEBPD, CEBPE, CEBPG, CENPB, CLOCK, CREB1, CREB3, CREB3L1, CTCF, CTCFL, CUX1, CUX2, DBP, DLX6, DMRT3, DUX4, DUXA, E2F1, E2F2, E2F3, E2F4, E2F6, E2F7, E2F8, EBF1, EGR1, EGR2, EGR3, EGR4, EHF, ELF1, ELF3, ELF4, ELF5, ELK1, ELK3, ELK4, EMX1, EMX2, EN1, EN2, EOMES, ERF, ERG, ESR1, ESR2, ESRRB, ESX1, ETS1, ETV1, ETV2, ETV3, ETV4, ETV5, ETV6, EVX1, EVX2, FEV, FIGLA, FLI1, FOS, FOSL1, FOSL2, FOXA1, FOXB1, FOXC1, FOXC2, FOXD1, FOXD2, FOXF2, FOXG1, FOXH1, FOXI1, FOXK1, FOXK2, FOXL1, FOXO3, FOXO4, FOXO6, FOXP1, FOXP2, FOXP3, GATA2, GATA3, GATA5, GATA6, GBX1, GBX2, GCM1, GCM2, GLI2, GLIS1, GLIS2, GLIS3, GMEB2, GRHL1, GRHL2, GSC, GSC2, GSX1, GSX2, HES5, HES7, HESX1, HEY1, HEY2, HIC2, HIF1A, HINFP, HLF, HLTF, HMBOX1, HNF1A, HNF1B, HNF4G, HOXA10, HOXA13, HOXA2, HOXA5, HOXB13, HOXB2, HOXB3, HOXC10, HOXC11, HOXC12, HOXC13, HOXD11, HOXD12, HOXD13, HSF1, HSF2, HSF4, ID4, INSM1, IRF1, IRF2, IRF3, IRF4, IRF5, IRF7, IRF8, IRF9, ISL2, ISX, JDP2, JUN, JUNB, JUND, KLF13, KLF14, KLF16, KLF4, KLF5, KLF9, LBX1, LBX2, LEF1, LHX2, LHX6, LHX9, LIN54, LMX1A, LMX1B, MAFF, MAFG, MAFK, MAX, MEF2A, MEF2B, MEF2C, MEF2D, MEIS1, MEIS2, MEIS3, MEOX1, MEOX2, MGA, MITF, MIXL1, MLX, MLXIPL, MNT, MNX1, MSC, MSX1, MSX2, MTF1, MXI1, MYB, MYBL1, MYBL2, MYC, MYCN, MYF6, MZF1, NEUROD1, NEUROD2, NEUROG2, NFAT5, NFATC1, NFATC2, NFATC3, NFE2, NFIA, NFIC, NFIL3, NFIX, NFKB1, NFKB2, NFYA, NFYB, NHLH1, NKX2-3, NKX2-8, NKX3-2, NKX6-1, NKX6-2, NOTO, NR1H4, NR2C2, NR2F1, NR2F2, NR3C1, NR3C2, NR4A1, NR4A2, NRF1, NRL, OLIG1, OLIG2, OLIG3, ONECUT1, ONECUT2, ONECUT3, OTX1, OTX2, PAX1, PAX3, PAX4, PAX5, PAX7, PAX9, PBX1, PBX2, PBX3, PDX1, PHOX2A, PITX3, PKNOX1, PKNOX2, PLAG1, POU1F1, POU2F1, POU2F2, POU3F1, POU3F2, POU3F3, POU3F4, POU4F1, POU4F2, POU4F3, POU5F1, POU5F1B, POU6F1, POU6F2, PPARG, PRDM1, PROP1, PROX1, PRRX1, RARA, RAX, RAX2, RBPJ, REL, RELA, RELB, REST, RFX2, RFX3, RFX4, RFX5, RHOXF1, RORA, RORB, RORC, RREB1, RUNX1, RUNX2, RUNX3, RXRB, RXRG, SCRT1, SCRT2, SHOX, SIX1, SIX2, SMAD3, SNAI2, SOX10, SOX13, SOX15, SOX21, SOX4, SOX8, SOX9, SP1, SP2, SP3, SP4, SP8, SPDEF, SPI1, SPIB, SPIC, SREBF1, SREBF2, SRF, SRY, STAT1, STAT3, TBP, TBR1, TBX1, TBX15, TBX19, TBX2, TBX20, TBX21, TBX4, TBX5, TBXT, TCF3, TCF4, TCF7L1, TCF7L2, TEAD1, TEAD2, TEAD3, TEAD4, TEF, TFAP2A, TFAP2B, TFAP2C, TFAP4, TFCP2, TFDP1, TFE3, TFEB, TFEC, TGIF1, TGIF2, THAP1, TP53, TP63, TP73, TWIST1, UNCX, USF1, USF2, VAX1, VAX2, VDR, VENTX, VSX1, VSX2, XBP1, YY1, YY2, ZBED1, ZBTB18, ZBTB33, ZBTB7A, ZBTB7B, ZBTB7C, ZEB1, ZIC1, ZIC3, ZIC4, ZNF143, ZNF24, ZNF263, ZNF282, ZNF354C, ZNF384, ZNF410, ZNF740, ZSCAN4

Column: jci-134-171222-s089.xlsx-Cluster4-name
Genes (403): ALX3, ASCL1, ATF4, ATF7, BACH2, BARHL2, BARX1, BATF3, BCL6B, BHLHE22, BHLHE23, BHLHE40, BHLHE41, BSX, CDX1, CDX2, CEBPA, CEBPB, CEBPD, CEBPE, CEBPG, CENPB, CLOCK, CREB1, CREB3, CREB3L1, CTCF, CTCFL, CUX1, CUX2, DBP, DLX6, DMRT3, DUX4, DUXA, E2F1, E2F2, E2F3, E2F4, E2F6, E2F7, E2F8, EBF1, EGR1, EGR2, EGR3, EGR4, EHF, ELF1, ELF3, ELF4, ELF5, ELK1, ELK3, ELK4, EMX1, EMX2, EN1, EN2, EOMES, ERF, ERG, ESR2, ESRRB, ESX1, ETS1, ETV1, ETV2, ETV3, ETV4, ETV5, ETV6, EVX1, EVX2, FEV, FIGLA, FLI1, FOS, FOSL1, FOSL2, FOXA1, FOXB1, FOXC1, FOXC2, FOXD1, FOXD2, FOXF2, FOXG1, FOXH1, FOXI1, FOXK1, FOXK2, FOXL1, FOXO3, FOXO4, FOXO6, FOXP1, FOXP2, FOXP3, GATA2, GATA3, GATA5, GATA6, GBX1, GBX2, GCM1, GCM2, GLI2, GLIS1, GLIS2, GLIS3, GMEB2, GRHL1, GRHL2, GSC, GSC2, GSX1, GSX2, HES5, HES7, HESX1, HEY1, HEY2, HIC2, HIF1A, HINFP, HLF, HLTF, HMBOX1, HNF1A, HNF1B, HNF4G, HOXA10, HOXA13, HOXA2, HOXA5, HOXB13, HOXB2, HOXB3, HOXC10, HOXC11, HOXC12, HOXC13, HOXD11, HOXD12, HOXD13, HSF1, HSF2, HSF4, ID4, INSM1, IRF1, IRF2, IRF3, IRF4, IRF5, IRF7, IRF8, IRF9, ISL2, ISX, JDP2, JUN, JUNB, JUND, KLF13, KLF14, KLF16, KLF4, KLF5, KLF9, LBX1, LBX2, LEF1, LHX2, LHX6, LHX9, LIN54, LMX1A, LMX1B, MAFF, MAFG, MAFK, MAX, MEF2A, MEF2B, MEF2C, MEF2D, MEIS1, MEIS2, MEIS3, MEOX1, MEOX2, MGA, MITF, MIXL1, MLX, MLXIPL, MNT, MNX1, MSC, MSX1, MSX2, MTF1, MXI1, MYB, MYBL1, MYBL2, MYC, MYCN, MYF6, MZF1, NEUROD1, NEUROD2, NEUROG2, NFAT5, NFATC1, NFATC2, NFATC3, NFE2, NFIA, NFIC, NFIL3, NFIX, NFKB1, NFKB2, NFYA, NFYB, NHLH1, NKX2-3, NKX2-8, NKX3-2, NKX6-1, NKX6-2, NOTO, NR1H4, NR2C2, NR2F1, NR2F2, NR3C1, NR3C2, NR4A1, NR4A2, NRF1, NRL, OLIG1, OLIG2, OLIG3, ONECUT1, ONECUT2, ONECUT3, OTX1, OTX2, PAX1, PAX3, PAX4, PAX5, PAX7, PAX9, PBX1, PBX2, PBX3, PDX1, PHOX2A, PITX3, PKNOX1, PKNOX2, PLAG1, POU1F1, POU2F1, POU2F2, POU3F1, POU3F2, POU3F3, POU3F4, POU4F1, POU4F2, POU4F3, POU5F1, POU5F1B, POU6F1, POU6F2, PPARG, PRDM1, PROP1, PROX1, PRRX1, RARA, RAX, RAX2, RBPJ, REL, RELA, RELB, REST, RFX2, RFX3, RFX4, RFX5, RHOXF1, RORA, RORB, RORC, RREB1, RUNX1, RUNX2, RUNX3, RXRB, RXRG, SCRT1, SCRT2, SHOX, SIX1, SIX2, SMAD3, SNAI2, SOX10, SOX13, SOX15, SOX21, SOX4, SOX9, SP1, SP2, SP3, SP4, SP8, SPDEF, SPI1, SPIB, SPIC, SREBF1, SREBF2, SRF, SRY, STAT1, STAT3, TBP, TBR1, TBX1, TBX15, TBX19, TBX2, TBX20, TBX21, TBX4, TBX5, TBXT, TCF3, TCF4, TCF7L1, TCF7L2, TEAD1, TEAD2, TEAD3, TEAD4, TEF, TFAP2A, TFAP2B, TFAP2C, TFAP4, TFCP2, TFDP1, TFE3, TFEB, TFEC, TGIF1, TGIF2, THAP1, TP53, TP73, TWIST1, UNCX, USF1, USF2, VAX1, VAX2, VDR, VENTX, VSX1, VSX2, XBP1, YY1, YY2, ZBED1, ZBTB18, ZBTB33, ZBTB7A, ZBTB7B, ZBTB7C, ZEB1, ZIC1, ZIC3, ZIC4, ZNF143, ZNF24, ZNF263, ZNF282, ZNF354C, ZNF384, ZNF410, ZNF740, ZSCAN4
